Paper: PMC4018681
Source: Rummagene, which extracts columns of genes from supplementary tables. Genes are given as human symbols even where the study used another organism, and not in the table's order.

Column: NIHMS57117-supplement-2.xlsx-DIPG_somatic_coding_mutations-Symbol; NIHMS57117-supplement-2.xlsx-DIPG_somatic_coding_mutations-Symbol_1
Genes (409): ACACA, NF1, SFN, KLHL36, NUCB2, OTOP2, MYOM1, DEPDC5, CARMIL3, CORO1C, HERC2, USP6, TMEM131, RLIM, FTH1, LILRB1, IGF2R, CLCN1, MUC5B, C12orf43, EVPL, BRD7, PCSK5, BCOR, OR51L1, ZDHHC11, OGFR, RFC4, KDR, CCDC171, TSHZ1, NBR1, TRPV5, UGT2A3, SHANK3, NDUFB10, KXD1, TSPAN19, PDZD8, NELL1, NPIPB15, POU2F3, IL1RN, CDON, RAB36, C1QTNF1, ASXL1, TCOF1, TSLIG3C, HLA-B, PLCE1, EHHADH, UBXN11, OBP2B, ALS2CL, TNRC6A, TRAP1, CYP2A6, NIPBL, ATXN10, BPTF, POR, A2M, KCNE5, CCDC180, MAP3K12, MBNL2, RBM19, ANKRD30BL, CDKN2C, ADAM29, RELN, ZNF676, SPRR1B, TMBIM4, TUBG1, CDCA4, PHLDA1, MANEA, MMP10, KIFC3, DRD4, HACE1, TBC1D19, PIK3CA, MAGEB5, MLLT10, CRY2, ARHGAP40, TCF12, PPAN, IL20, CERCAM, FKBP9, TBX3, ATP7A, F2, PIK3R1, KLF16, PEX10, COL11A1, BACH1, ANKRD2, PXDN, PRAMEF1, CREBZF, HBG1, ATM, SMCR8, C11orf65, ULBP2, DOP1A, COLGALT2, STXBP2, ABCB1, RAB3GAP2, MUC4, KMT2B, SETD5, STAR, ZNF674, CLUH, MYO5A, ZNF285, ARSL, ZMYM3, SPTBN2, ATP7B, MATR3, THSD4, DQX1, NBPF9, ABCC1, PKM, SLC38A10, NFATC3, SOX15, MAGI1, B4GALT3, ANK1, ADAM21, PREX2, DNAH8, PGK1, OR6C6, ZNF652, SPTBN4, ZP3, TFEC, F2RL2, POU5F1B, SMYD2, TAS2R19, DCAF12L1, STAG2, IL9R, H1-6, VAV2, JAK1, CEACAM21, SYNE3, CXCR1, EMC3, TDG, STMN4, HCN1, AGTR2, COQ3, SYT12, OTX2, TAS2R43, RINT1, TG, CACNA1A, CEBPG, DHX57, SYT10, DMRT3, TIFAB, RBMX, ALDH1L1, TAS2R30, L3MBTL3, DYNC2H1, PRSS21, LAMA1, EPOP, DDX11, TDRD6, H3C2, ADRA2B, TCF4, SDR16C5, NLRP2, RAMP3, LCE3E, TUBGCP6, RPS11, ZNF595, TPSD1, TCF7L2, SUSD4, BTRC, ITGAX, SCAND3, SIPA1L3, IQGAP3, PPIL2, EPHA6, IGSF3, VPS13B, THEM5, CPLANE1, ABCB6, GNL3L, TAS2R31, ZNF157, NBPF10, MUC3A, KIR2DL3, ATP9B, MYBPC3, MED16, OBSCN, MEF2D, ABCB5, FUNDC2, FBXW4, CPT1B, TANC1, CAPN6, RNPC3, RFPL3, ZNF716, GABRB2, DOP1B, SELP, BMPR2, PTPRT, PCSK9, RYR3, HCAR3, KLHL31, FSIP2, SALL3, KLHDC8B, CD163L1, PTPN11, THSD7A, HYDIN, OR8J3, CYSLTR1, SPEN, PAOX, PPM1D, OR8B4, SYTL5, POTEF, FEM1A, DDI1, TTC4, OR56A4, DCHS2, ZNF626, PRSS3, GREB1, KIF1A, ALMS1, ARHGAP32, GALC, POLE, KRTAP4-6, EML2, FXN, HTR1E, ANKRD31, KALRN, RACK1, MAP7D3, TRIML2, KRTAP4-9, MAGEA1, LMBR1, FTO, PTEN, KRIT1, CES1, TTC31, SPATA31D1, SART1, ADGRG7, ACVR1, PABPC1, MRPL22, ZSWIM4, PRKRA, STAG1, FRG1, ZNF180, RP1L1, BCAS4, THSD1, TTN, ALDH16A1, CHAF1A, MUC2, TAGLN2, OSBPL1A, MUC17, PPP1R15A, RXFP4, YY2, MAML3, FBXW10, MGAT4C, STIP1, GUF1, SALL4, IGSF10, GLI2, STON2, ABCD3, BRCA1, DCHS1, MORC2, DMTF1, DNAJC13, HDAC6, WDR27, ORC1, TGFBR2, CYP4F2, RSPH4A, ZNF541, TIMP2, ZNF236, C6, CATSPERG, MKI67, CYP2C19, SCN5A, HERPUD1, NOTCH3, SPEM2, FFAR2, ANKRD36C, TP53, FAM185A, AGMO, MTNR1A, TUT7, SAMD1, HAUS6, SDK2, TPST1, F13B, OR5D16, TMOD3, ADCY2, MUC6, MAX, OR2T2, H3-3A, OR13C8, HLA-DRB5, HSPBP1, EEF1A1, DMD, WIZ, SCAF1, PHF21A, PEAK3, ZBTB20, MALRD1, DSP, TTC6, TNRC18, MTM1, FLI1, SEZ6L, RBM17, OR10K2, LRP1B, KIAA1549, RBPJL, STIM1, NEURL1, PSG6, RNF128, SCN7A, ARHGEF3, COX8C, MUC16, MAST3, PTPN23, SYTL2, C1orf87, CTBP2, SSH2, GABRP, SLC16A2, ADCY8, IVL, ELMO3, MYH6, OR8H3, ENDOD1, ARL15, CHD3

Column: NIHMS57117-supplement-2.xlsx-DIPG_somatic_coding_mutations-Gene
Genes (404): RBM17, TNRC6A, SDR16C5, MAX, OTX2, SAMD1, THSD7A, NBR1, LRP1B, SPTBN4, MUC2, SPATA31D1, STMN4, CTBP2, DCAF12L1, TNRC18, DDX11, STAG2, OR2T2, PPM1D, RLIM, PEX10, ZNF157, CXCR1, ZDHHC11, KLF16, POR, TCF12, DDI1, TDRD6, MUC3A, ADAM29, DOP1B, LCE3E, KIR2DL3, IGF2R, RXFP4, FTO, TUBGCP6, DNAJC13, OR51L1, C11orf65, JAK1, PXDN, SYTL5, ABCB1, IL1RN, HAUS6, MAML3, ARL15, SIPA1L3, ATP7A, VPS13B, BACH1, ANKRD31, ZNF180, F2, BTRC, CAPN6, SFN, PRSS21, C1QTNF1, TAS2R19, ADCY8, ARHGAP32, MYH6, PRAMEF1, IL20, CARMIL3, TSPAN19, TG, CYP2C19, MANEA, TCF4, UGT2A3, RAB3GAP2, SYT10, VAV2, HTR1E, ADGRG7, MUC4, GABRP, TGFBR2, CLUH, PTPN23, OR8H3, HLA-DRB5, MBNL2, PCSK9, LILRB1, LMBR1, TAS2R30, F2RL2, PTPN11, NPIPB15, KALRN, MYOM1, TFEC, CATSPERG, SDK2, MED16, PTPRT, WIZ, SOX15, MUC6, ALS2CL, PCSK5, PKM, ARHGAP40, OTOP2, MAP3K12, BRD7, RPS11, HERC2, TDG, PSG6, KRIT1, FEM1A, HCAR3, TPST1, EVPL, ALDH1L1, ASXL1, MAP7D3, CLCN1, ANKRD2, CCDC180, RAB36, MMP10, RBMX, OR6C6, ANKRD30BL, ADAM21, RNF128, DQX1, PTEN, ALMS1, OR5D16, DMTF1, KRTAP4-9, B4GALT3, POTEF, FAM185A, KCNE5, OR8J3, OR10K2, EML2, DEPDC5, COQ3, RYR3, IVL, SMCR8, ZNF626, ITGAX, TTC4, RINT1, CES1, MAST3, EEF1A1, GNL3L, KIF1A, GREB1, CREBZF, TANC1, DMD, ZBTB20, SHANK3, TCOF1, CRY2, SETD5, SEZ6L, OBSCN, RELN, NF1, IGSF10, SPTBN2, ZMYM3, SELP, TBX3, ANK1, NFATC3, C6, ZNF652, HYDIN, CCDC171, PDZD8, ATP9B, POU5F1B, IGSF3, NIPBL, SPEN, BPTF, TMEM131, MARCHF2, SART1, ZSWIM4, CPLANE1, ZNF236, RP1L1, BCOR, PEAK3, PABPC1, MKI67, OR56A4, RFPL3, ZP3, RBPJL, CERCAM, TTC31, ABCC1, THSD1, NEURL1, SUSD4, SLC16A2, GLI2, CYP2A6, SYNE3, ANKRD36C, TIFAB, C1orf87, COX8C, MEF2D, SPEM2, SALL4, FFAR2, RSPH4A, HERPUD1, CDKN2C, CHD3, TPSD1, RFC4, C12orf43, BMPR2, MYO5A, NDUFB10, SCAF1, ELMO3, EMC3, KXD1, PRSS3, FUNDC2, STON2, SCN7A, NUCB2, ACVR1, CHAF1A, UBXN11, ZNF716, EPHA6, ULBP2, RAMP3, ZNF285, MUC5B, KIAA1549, MAGEA1, TIMP2, PRKRA, FBXW4, SSH2, TRPV5, DYNC2H1, ATM, POLE, F13B, HDAC6, FLI1, PHLDA1, KLHL36, PLCE1, TAS2R31, CEBPG, TTC6, DSP, MTM1, TMOD3, BCAS4, FTH1, NOTCH3, CYSLTR1, ABCB5, CYP4F2, PPP1R15A, POU2F3, WDR27, OBP2B, ARSL, TSHZ1, THSD4, THEM5, DNAH8, ARHGEF3, PIK3R1, STIM1, KRTAP4-6, GALC, OGFR, STAG1, KLHL31, DRD4, PAOX, OSBPL1A, IL9R, ZNF676, FXN, GABRB2, HACE1, TMBIM4, PIK3CA, CBLIF, AGTR2, TCF7L2, ZNF541, CDON, YY2, TBC1D19, PGK1, MAGEB5, HLA-B, EHHADH, FSIP2, RBM19, HSPBP1, STXBP2, MATR3, H3-3A, RNPC3, OR13C8, CACNA1A, SALL3, MARCHF5, A2M, CEACAM21, TP53, RACK1, TSLIG3C, CD163L1, FBXW10, USP6, HBG1, DCHS1, TUT7, BRCA1, KDR, MTNR1A, MUC16, MRPL22, TAGLN2, ABCB6, MLLT10, ZNF674, MALRD1, STAR, ADCY2, SLC38A10, SCAND3, CORO1C, KLHDC8B, ATXN10, ATP7B, PHF21A, ORC1, TRIML2, STIP1, ALDH16A1, ABCD3, L3MBTL3, CPT1B, SPRR1B, DMRT3, SMYD2, TRAP1, MORC2, KIFC3, PPAN, AGMO, MARCHF9, TUBG1, NELL1, GUF1, H1-6, MYBPC3, COL11A1, IQGAP3, HCN1, MUC17, PREX2, FKBP9, SYTL2, TTN, SYT12, CDCA4, COLGALT2, DCHS2, PPIL2, TAS2R43, MAGI1, DHX57, FRG1, LAMA1, ENDOD1, SCN5A, NLRP2, DOP1A, MGAT4C
